Paper: PMC8335892
Gene lists read by software from the paper's tables and supplementary files (Rummagene). Names were converted to human gene symbols, whatever the organism studied; row order is not kept.

Column: 13578_2021_665_MOESM3_ESM.csv--symbol
Caption: the whole genome, of which 17,558 peaks were downregulated and 701 were upregulated (Fig. **3**)  Additional file 3: Table S3. Genes differentially 5 mC methylated in the promoter regions between the RH and RL groups
Genes (1257): WNK4, TUBB2A, WDR1, GNB1, C20orf203, APC2, DHX34, CRLF1, GPR137, NF2, ZNF48, NT5C, PFKL, RABAC1, TNFSF9, NR2E3, SH2D5, HTR1D, CLIP2, BORCS8-MEF2B, FBL, TMPRSS9, SLC12A4, INPP5B, KCNA7, TONSL, CEND1, RRAD, TRPM2, NRTN, MUC5B, CENPX, SCART1, GAK, CBLC, RABL6, ALG1, ZNF385C, MMP17, CA5A, RCN1, SLC26A6, MADCAM1, FBXW5, GATAD2A, TNFSF13, NUP188, NKG7, TRPM8, EFNA2, PRTN3, KLHL30, LAT, ATP2A1, BRAT1, MRTFB, HEXD, CRELD2, NOP53, CCDC116, ARHGAP23, KLF4, PRF1, SLC16A3, LLGL2, FBXO17, GMIP, LETM1, FN3KRP, BGLAP, UCK1, UBALD1, NANOS3, ARHGEF18, CACNA1G, PRR22, TSPAN17, AZU1, RAB11FIP5, SYT3, CST7, IGSF9B, SLC3A1, KCNC3, MIEF2, BRD1, CDHR5, MEX3D, TMEM80, FGF6, DNMT1, RHPN1, ATP11A, LILRB5, ADSS1, TERT, VHLL, KHSRP, FRMD6, MAFK, CYB561, RYR1, DCAKD, B4GALT2, EXD3, RGS3, C5AR1, THUMPD1, USP36, KIF18B, GPR132, RTEL1, AQP8, CHERP, KANK2, PLIN4, SLC45A4, CTRC, SFXN5, HSD11B1L, ZDHHC11, DOT1L, GSDMD, HAUS8, MMP25, ZBTB3, SLC68A1, LRRC43, KMT2B, SPG7, ADAMTSL5, ARID3A, PDE6B, MBOAT7, PPP5C, PROSER2, NIBAN3, GRIN2D, GFAP, JAG2, LSR, RALGDS, AIPL1, MYL10, GPX4, SSTR3, GTF2IRD1, SCARB1, FZR1, GAL3ST4, CST1, C16orf54, PSMB11, TMEM265, PRR12, SRPK2, RNF151, SLC9A1, SLC25A34, RNF126, S1PR5, ISG15, FUT7, SELENOO, CFAP99, SMTN, WIZ, C5AR2, PTPRH, ABLIM2, FAT1, INS-IGF2, NCLN, ATXN7L1, DNAJC14, POMGNT1, ABCG1, RHO, HDAC4, LDLRAD2, CLPP, C11orf68, CSNK1G2, RSPH6A, RFWD3, ZNF205, ADAMTSL2, MLIP, SDK2, PDIA2, GOLGA3, ACOT11, GTSE1, TTBK1, CLIC1, SPIB, EGFL7, PMPCA, PINK1, AGPAT3, DMWD, MKNK2, SNRNP70, DIP2C, HSPG2, NFATC1, RNF44, LHB, RAB8A, YJEFN3, EEF1A2, PGS1, YJU2B, SPPL2B, LMNB2, TELO2, WDR45B, LDLR, PRCD, NPBWR2, APOBEC3H, OPN1LW, ZNF558, UBE2J2, TMEM44, PLPP2, COX6B2, CLSTN1, LIMK1, FGF22, BHLHA15, CYP2A13, TSPAN4, PTPDC1, WDR90, KDM2B, GRIK5, TPCN2, MAP2K1, AVPR2, LRRC56, CARD14, TAS1R3, OPRL1, CACNA1I, ALDH3B2, CAMK2G, LTBP4, SLC26A1, RGS9, UPK1A, RPTOR, KLK3, SMIM22, VARS1, KLHL21, FBXW9, PTBP1, DVL2, ANKRD13D, F2RL3, SYT5, PROP1, DEAF1, FOXN1, MYADML2, CD7, TMEM74B, ESRRA, TBCD, GPATCH1, SHANK1, DAGLB, POR, SLC25A23, CCL22, CDK5, VAV1, MLXIPL, TTLL1, CD247, MZF1, DUSP18, TNFRSF6B, HGS, N4BP3, ZDHHC22, ABCB9, MROH7, PHRF1, PLEKHA6, PXN, ATP2C2, TENM4, KIR2DS4, GAMT, FLYWCH1, NAIF1, RTP5, ZNF598, CARM1, RANBP3, POU6F1, NTN3, ATXN7L3, CORO1A, ATXN2L, TRIM41, MUC4, IZUMO4, OPN4, RADIL, EEIG1, SERPINE1, ZNF213, CDH23, GBA1, ABR, PLEKHG3, ARHGAP33, DAPK3, NME3, GNG13, TRARG1, DOP1B, SLC7A4, TCF25, MEIS3, ATP9B, TMED8, CYB5A, TNFRSF18, GALNT9, WDR24, CBS, MATCAP1, ADRM1, CFAP74, IL31, PSMD3, SSC5D, HIC2, PSPN, TMEM259, DHX37, ANO9, RDH13, EPHB4, ATAD3A, NTN5, MVD, ZSWIM4, PTPRU, SIPA1, PCGF3, C17orf107, NLGN3, IDH3G, MYO1C, CEP295NL, CLDN15, PPP2R5B, DLGAP4, HID1, CLPTM1, PCIF1, BIRC5, CLCN7, MCOLN1, RPS15, C15orf62, HNRNPUL1, ADAP1, TG, PWWP3A, MXRA8, PRMT2IP, CFP, PADI1, TRAPPC9, POLR2L, SMO, OR51I2, KLK12, TIMM13, TNS1, SRMS, CAMSAP3, ENGASE, ITGA7, AVP, SDCBP2, LGALS3BP, PFKFB3, TTC34, PACSIN1, ZBTB46, USP19, TEKTIP1, P2RX7, CTPS1, CDK3, MARK3, ADAT3, ASIC1, MYH11, CERCAM, HCN2, ARHGAP4, KRT13, ERCC2, HNF4A, UQCR11, APBA3, OPLAH, KANK3, UBE2O, NAGPA, SLC38A10, CD58, KCNK7, SPTBN4, SSUH2, FGFR2, UNC5A, GPR108, PPP1R12C, NADK, NR1D1, S100A13, ARHGEF1, DRD2, DNAJB2, FGFR3, CC2D1B, PDE4C, OTOF, CACNA1H, CFD, KRT16, KCNG4, ATG4B, ZMYM3, VWA7, NR1H2, INPP5K, SLC6A9, FLRT1, ZNF646, UCKL1, SAT2, KLK4, ISYNA1, CACNA1A, ADCK5, FANCA, UTF1, SLC22A11, KLC3, LRP3, AP5Z1, SPACA4, HIPK4, TMED1, PLEKHJ1, KLHDC4, PTPRS, ZZEF1, TRMT1, MIDEAS, SEPTIN9, PAXIP1, TIMP2, PCP2, UPF1, TSC2, CUL4A, SLC8A2, GGT7, MYLK2, SLC39A4, GARIN5B, GET4, XRCC3, SAP25, ATCAY, YTHDF1, NISCH, HIP1R, PSMB10, SIRAL2, SIGLEC8, ZBTB7A, MYL5, KEAP1, PRSS8, SHISA6, MRPL12, DNM2, CEP170B, ARHGEF2, CYP1A1, TTLL10, CATSPER1, SDF4, CRB3, TMEM82, PLPPR2, SYMPK, CLASRP, TKT, ZNRF4, TMEM240, PRRC2B, SON, C1QL4, CLUH, ADGRG3, SLC25A11, ATAD3B, MAP2K2, CNNM4, SYP, SRL, PRKD2, NEU4, GTF2F1, SH2B3, CASTOR1, PPP6R2, EBI3, CCR3, RAB25, PTPRCAP, BEST2, SMARCA4, AQP7, CENPT, LRFN4, TTYH1, SPMAP2, METRNL, DDX51, ABCA7, YLPM1, PFAS, RAP1GAP2, CERS1, TP53, TLR9, ANKRD24, FBXL19, BTBD2, KHDC3L, EXOSC4, HS3ST6, CCDC9, MAP2K7, ABAT, DDX49, TLCD3B, TSR3, FUS, C20orf144, SHC2, SOX10, KRTAP5-3, DAO, MYO1F, GFUS, HAMP, TRIM56, PRSS57, SCARF1, SUPT5H, SYT6, TPSD1, DOCK6, STIMATE-MUSTN1, TYRO3, TYROBP, PIK3R2, NRXN3, PTCH1, CTCF, ANKLE2, ENTPD2, SLC25A42, PITPNM1, PRAP1, EIF3B, CBX8, HELZ2, WDR88, RNF123, SIN3B, UQCC4, LRRC4B, DNAAF5, ASB16, TREX2, PARVB, MARCKSL1, PODNL1, SPIRE2, PNKP, RAX2, FCHO1, CACNB1, PLIN5, DDX39A, TMEM184A, PROM2, PDGFB, PHYHD1, RAVER1, CLDN4, CMTM5, MCM5, TCF3, EPS8L1, BSPH1, DYNC2I2, EVI5L, VIL1, PRXL2B, ADIPOQ, LMF1, SLC25A45, ST6GALNAC6, SYNJ2, IGHMBP2, ICAM4, MAPK8IP2, CHRNG, LENG9, TTLL12, DPH7, DENND2A, NOC2L, SPTBN2, NDRG4, HAVCR1, CLIP1, PLA2G4C, TOP1MT, SLC47A2, BICRA, ADAM11, PTK6, SUGP1, DCANP1, KCNK10, GPR107, C16orf90, MYO10, SH2D4B, RNFT2, AP3D1, CSNK1D, PILRA, CCER2, R3HDML, PRMT1, NEURL4, MED16, GRAMD2B, STK25, MTG1, RBM17, ACIN1, CFAP410, ZFYVE21, OR1M1, MOB3A, BABAM1, B3GALT6, STON2, ATP1A3, FSD1, LZTS2, IFT38, ZFTA, GMPPB, WDR27, GRAMD4, ACP5, RASSF1, ADORA1, EFCAB3, ALDH3B1, MAFG, KRTAP10-4, TEF, MMEL1, TAX1BP3, MTSS2, ZNF500, MLXIP, C2, SH3BP4, NDUFV1, RPH3AL, SIGLEC1, RNF186, GALK1, TMEM52, SECTM1, THOP1, KIAA0930, LCN8, RCVRN, TMEM190, YPEL4, GPAA1, CELSR1, CYBC1, PHLDB1, ALPP, TSSC4, TLE2, PGAM2, UBE2I, LINGO3, SLC52A1, PEMT, ESYT2, TMEM235, GPR162, NRN1L, AANAT, RPAP1, C1orf159, WDR73, RHBDF2, CD300LF, MSLN, TLE5, KCNH4, FUT5, PYDC1, NBL1, MIB2, TUBGCP2, RIN1, PCNX3, FLNA, SLC35E2B, GGT5, PTAFR, RASGRP3, JSRP1, ZNF513, KCND1, IRF3, RCOR2, LCN2, ZNF446, ADCY6, SPN, PRKCD, SEC14L1, DOC2A, SPHK2, GPRC5C, NXN, CDK2AP1, ATP2A3, CALHM1, PIP5K1C, ITGA2B, MRPS12, OSBPL5, DMPK, PLK5, TMEM25, CRYBB2, DECR2, TIPE1, GUSB, AKT2, RASGRF1, PHKG1, CRYAA, RUNX3, FERMT3, RORC, NFIC, PGF, FNDC11, P2RX1, GNA11, KLK6, COQ8B, BSG, CCDC88C, CALHM2, INTS11, CRIP2, CIMAP1D, MISP, CHTF18, IRF7, FOXK2, C19orf38, MYO9B, LRRC75A, FLNB, DCAF5, ZC3H12A, RHBDD2, THAP3, FOXS1, ABCA2, SYNGR2, SPATC1L, FCGRT, P2RX5, BCAR1, PLVAP, LMF2, FAAP100, EHD1, KLK10, LRCH4, COLGALT1, KAZN, FSTL3, NCKAP5L, TMCC2, SH3BP2, KDM2A, PLXNB1, CCDC120, PEX14, MRPL28, ZC3H18, SRRT, SIX5, FES, B4GALNT4, SHANK3, ASIC4, RRP1, PAPLN, EVPL, ADM5, SGSM2, ZMIZ2, CHMP1A, IGFLR1, ADAMTS13, TBC1D9B, A2ML1, CHADL, PALM, GZMM, ADM2, TOLLIP, PRR5, TJP3, MTHFR, MCHR1, LMTK1, MARK4, ARHGEF10L, CACNA2D3, SEMA4C, TRPV1, CRTC1, ZCCHC14, HDGFL2, PGAP6, OR2B11, RBMXL3, CDC34, BIRC7, SOX15, SEC16A, MAB21L4, GRIN3B, CUX2, POLR2E, MCM2, PRR5L, TCIRG1, OVOL1, BRF1, TSLIG3A, GIGYF1, C16orf96, PDE4A, ZBTB45, AOC3, HDC, KLK5, CDHR2, TUBB3, NRSN2, CCDC188, MAU2, SLC75A1, SRCIN1, CGB8, SULT2B1, GOLGA2, GALNT6, ZNF512B, TSGA10IP, RAPGEF3, B3GNT8, DBN1, ITGAM, MST1R, CLDN14, WDR81, PEAK3, MC1R, ITGAE, FSCN2, CACTIN, DGKQ, APOBR, IGDCC3, SUN1, ROGDI, ARHGEF15, AKAP8, GALP, CPNE7, ZNF106, CAPN5, ATG4D, MATK, TMEM86B, SLC51A, RNF223, SBNO2, NRSN1, GPR152, SPMIP6, TBC1D24, SH2D3C, KRTAP5-2, SYT17, RRP12, MYBPC3, FSCN1, CDIPT, HDHD3, PCSK4, UNKL, SHFL, MYBBP1A, SPEN, LZTS3, P2RY4, PLEC, SPTAN1, CCDC57, MYH14, NCOR2, PITPNA, SBF1, AP2A1, OGFOD2, CRYBG2, PPARGC1B, ARSA, LRP10, ATAD3C, HDAC10, LRRC14, PRKAG3, FKBP10, TOR2A, TIMM22, TRPV3, NYAP1, LZTR1, BICDL2, POLD1, AGRP, PTGER1, IFT140, NSMF, ESPN, LRFN3, RNF213, NHERF2, HPCAL1, COL8A2, PLXNA1, FASN, KMT5C, SLC25A10, TGFBR3L, GSTP1, SLC25A41, OGG1, EFNB3, CCDC88B, DNAJA4, MATN1, GNB2, TMEM79, MYL3, ATG2A, CARD10, CLIP3, SLC45A1, AXIN1, AJM1, TMEM120A, CYP1A2, BCORL1, MYO15A, NFKBID, C2CD4C, ARRDC2, UBE4B, GDPD3, PLXNB2, TRIM28, MED24, NSG2, PDYN, PPP2R2D, HACL2, ILF3, S100A4, MICALL2, JMJD8, CASKIN2, DIP2A, DPP3, S1PR4, NOL6, PDCD1, ARHGAP45, TECR, OGFR, TRPM5, TRAP1, MAMSTR, CDT1, TSSK2, SRPK3, ORAI3, ZMYND8, MUC6, CD79A, PDLIM2, YJU2, KDM4B, PSMC3, FXYD4, JUP, KDM8, RPS28, AP5S1, RLN3, RAD52, CYGB, KAT8, INF2, BCAM, LEFTY2, MED25, PLEKHB1, ACHE, GPR146, GRM6, ADORA2A, KLK2, ZNF707, SULF2, CDK10, FAM234A, TRPV2, ANGPTL8, PHF19, VRK3, KRTDAP, NRBP2, GYS1, HAUS7, HRAS, RFLNB, UBAP2, PIEZO1, AKAP8L, FAM20C, FLT4, DNAH17, MBTPS1, TMEM250, OSBPL7, LSP1, ERF, MIGA2, PPFIA1, CROCC, DPEP1, SCUBE2, KRI1, LRRC26, STXBP2, CXCR5, FBN3, NCCRP1, RAB11FIP3, OR10P1, ACAP3, DNASE1L2, WDR13, SPI1, PNPLA7, LFNG, TBX6, PLEKHG5, GPSM1, RTN4R, TENM2, CAPN12, IGFALS, RFFL, ELF3, SPEM1, TTC9B, EPN2, NPHS1, GCNT2, MED15, ST3GAL2, MTCL1, EPS8L2, ANKDD1A, LSM14B, SYNGR1, ABCG5, CRYBA4, ZDHHC12, ITGB4, PRKACA, ERICH1, JAKMIP3, EPPK1, SMIM5, DEPDC5, SH3GLB2, FTL, MYOM3, EFEMP2, PFKP, CEP131, TRPT1, NOXA1, CBARP, DPY19L3, ID3, GNA12, RRP7A, GPER1, LSM7, ATP13A1, CHMP6, PTPRF, OBP2A, PRKCZ, SAC3D1, HCLS1, TSPAN10, RPL36, IL4I1, RGS12, HNRNPL, MAEA, TPGS1, PKM, KASH5, HAS3, FAM114A1, TRIM65, PLXNA3, CAMKV, ANKRD65, BCL2L2, SBK3, RPS6KL1, RNF183, DHX16, NTF4, RNF112, GLB1, TMC4, ZSCAN32, GAA, NUMA1, HIGD1C, CYFIP1, ANKS3, ADGRB2, MGAT5B, PKD1, MYO7A, PKN1, ATP4A, ACTG1, RRM2, LIAT1, PTX4, PHKG2, SACK1E, FGFR4, SCNN1D, NDUFS7, LENG8, DVL1, KCNJ14, NEU1, VPS28, NUDT16L1, HOXB3, NINL, DPRX, SLC43A2, NUDT14, GJB3, AGXT, DPP7, RNF225, RIPK1, SLC6A8, RILPL1, CLCNKA, CA11, ATP8B3, PLEKHG2, FBF1, ERBB3, RBM14-RBM4, MINK1, F2, TCEA3, DLG5, SLC30A3, UNC93B1, ENG, RAB6B, PRR14, INTS1, SLC12A9, SF1, PLXNB3, AP2A2, L1CAM
